Source: Rummagene, which extracts columns of genes from supplementary tables. Genes are given as human symbols even where the study used another organism, and not in the table's order.

Genes (31): CDC25C, CTDP1, DUSP9, PPM1E, PPP1CA, PPP1CB, PPP1R10, PPP1R12A, PPP1R12B, PPP1R13L, PPP1R15B, PPP1R18, PPP1R2, PPP1R35, PPP1R37, PPP1R3E, PPP1R9A, PPP2R5D, PPP4R2, PPP6R2, PPP6R3, PTEN, PTPN1, PTPN12, PTPN13, PTPN14, PTPN2, PTPN3, PTPRF, PTPRO, SSH2
Column: ao3c07787.nxml-Table_1-gene

Genes (49): CDC25C, CTDP1, DUSP16, DUSP9, PPM1E, PPP1CA, PPP1CB, PPP1R10, PPP1R12A, PPP1R12B, PPP1R12C, PPP1R13L, PPP1R14A, PPP1R15B, PPP1R18, PPP1R2, PPP1R35, PPP1R37, PPP1R3D, PPP1R3E, PPP1R3G, PPP1R7, PPP1R9A, PPP2R5D, PPP2R5E, PPP3CA, PPP3CB, PPP4R2, PPP4R3A, PPP6R2, PPP6R3, PTEN, PTPN1, PTPN12, PTPN13, PTPN14, PTPN18, PTPN2, PTPN23, PTPN3, PTPN6, PTPRA, PTPRC, PTPRF, PTPRO, SSH2, SSH3, STRN, STRN4
Column: ao3c07787_si_001.xlsx-Table_S2_Protein_Phosphatases-Unnamed_8

Paper: PMC10918787
